Paper: PMC10790246
Gene lists read by software from the paper's tables and supplementary files (Rummagene). Names were converted to human gene symbols, whatever the organism studied; row order is not kept.

Column: mmc3.csv--gene
Genes (2442): MTCH2, CD48, PNP, ARHGDIA, THOP1, DIP2A, SRRT, TPX2, HAT1, PRXL2C, KLRC1, SUCLG1, EPHA4, HMGB2, TNFSF10, CENPF, SKP1, MCM6, ELOB, ZC3HAV1, PCNA, CLSPN, POLR3K, RPS25, PPIB, MIF, ALKBH5, SGO2, CDC42, BRI3, RPL31, THEM4, ANKRD11, PECAM1, HACD3, TMEM167A, ALKBH7, CA5B, RNASEH2A, HSBP1, KIF23, POLD2, LST1, TRAPPC1, ADGRG1, RBM39, DDX5, NDUFA2, SMC6, CPSF3, RASAL3, TMEM123, RTCB, POLA2, CD70, LEF1, SETD2, DTYMK, TMSB10, RASGRP1, CHAF1A, KIR3DL1, CD59, RILPL2, HCFC1R1, PXN, TMED2, RABAC1, ANKRD12, NDUFB9, CD37, HNRNPUL2, SLC7A5, RNF181, RAB27A, TMPO, PCNT, NEK2, TACC3, SAXO6, NR1D1, UBXN11, HEBP1, JAK3, INPP5D, SUMO2, SMC2, SP100, THOC3, PSMA2, BOLA3, ARF5, LPCAT4, DNA2, RBM17, KHSRP, RDX, CD52, PHYKPL, PITPNC1, OSTF1, SRSF7, H3C4, SYT11, PPM1G, TAF10, SERP1, TGFBR3, TRADD, GYPC, HLA-DPA1, MAT2B, CCNH, POLA1, ZDHHC12, H1-4, ZNRF1, H3C8, PRDX2, SASS6, TMEM14A, RHOG, KIF21A, CLTA, ATP2B4, RPL10A, PSMB6, TESC, GBP2, PPP1R14B, ADA2, ARPC3, PSMA6, BAX, NINJ2, SPCS2, CCDC18, CCL3, RPL28, TMEM258, PYHIN1, UBE2D2, TUBA1C, ANXA5, NUP205, RASGRP2, MYO1G, ARPC1B, NUP37, NTAN1, RACGAP1, NDUFS6, INCENP, TPGS2, AK2, HLA-C, FN3KRP, CENPN, GNLY, COX20, CCNDBP1, H2AZ2, CACYBP, FAM117A, DIAPH1, ALMS1, CALM1, LSM3, IFI44, CD46, DCAF7, SELENOM, DDX6, CNN2, TROAP, TK1, HINT1, ST8SIA4, TBC1D10B, HNRNPUL1, ELF1, TNFRSF14, RPS9, PRKACB, DNAJC1, ATP5F1E, UPP1, HNRNPA3, NUF2, RFC1, PTMA, MAD2L1, KIR2DL3, CKAP2, MT-ND2, GLO1, RAPGEF6, RPL35A, PTPN22, LGALS3, MKNK1, PGRMC1, PPP1R18, WDR19, ARIH2, CAPNS1, ISG15, PASK, MPC2, EIF4EBP1, MT-CO1, CD69, ADAR, ATP8A1, MKNK2, CBX5, S100A11, SPINT2, E2F8, ILF2, AHR, RFWD3, HMOX1, NOP10, RPL7, LTB, PSTPIP1, GAPDH, PSMA5, TRABD2A, SSBP4, H4C5, YBX1, IPO9, IER2, RNF130, HNRNPR, ZGRF1, RBL2, FXYD5, CCSER2, TCIRG1, TCF25, TAF15, RPL11, GPN3, CD226, ACTR3, RALGDS, NUDT1, PLEKHO1, SUV39H1, MTA2, RBM33, LTBP3, PSMB1, H3C12, H2AC6, CYTH1, RAD51AP1, ABLIM1, RPS3A, LRRCC1, PALM2AKAP2, CENPP, PSMB9, GNG2, CKS1B, TNFRSF18, SF3B4, CREBRF, CTSA, CHD7, LSM7, MYBL2, ITK, GGCT, CKAP5, MAP4K1, UBB, PSME2, EWSR1, RPL8, CDKN3, PLK1, TEDC1, TCF19, COXFA4, EEF1A1, SLC44A2, PPCS, LPXN, UBE2N, GON7, ARL3, APMAP, SAMSN1, LSM2, MTSS1, BCOR, RPL19, PAQR4, STAT3, SETD7, STT3B, NLRC5, HOPX, RPS21, CARD19, NCAPH, CENPQ, BSG, RPL18A, RELA, IRF1, CHN1, NDUFB10, SRPK2, SH3YL1, NHSL2, COX6A1, GSTK1, DCPS, CBLB, C4orf46, MYL6B, GALNT1, PIK3IP1, PARK7, PHF1, NUDT14, SYPL1, CDCA7, RUNX3, RPLP2, ISG20, DENND2D, GABARAPL1, SRGN, H3-3A, C12orf57, RAE1, MBP, ANKRD28, DDX46, NCR3, IFI16, NCK2, HLA-DMA, MT-CYB, RGS1, COX6C, NME3, CHCHD2, ZBP1, H1-10, OXA1L, TYMP, HELLS, PRDX1, CENPS, TRAIP, HSP90AB1, SRSF5, SRSF3, ARHGAP15, TOMM20, SERINC1, STAG1, GGA2, PLAAT4, SPTBN1, HAUS5, SQSTM1, CEP43, SATB1, NUP107, MYL6, SIVA1, IL17RE, GIMAP5, ITGB7, NOP56, NFIL3, SLC1A5, ARL6IP5, PGP, HCLS1, CISH, PSMG1, ATP5MG, GZMM, PBXIP1, BLVRA, OCIAD2, XRN1, TFDP1, VAMP5, CCR6, RGS2, NRM, KLHDC3, ATXN1, STK17A, NDUFA1, FGFBP2, EEF1B2, TIPIN, RBL1, GMPS, ACP5, SFPQ, DDOST, SNAP23, IMMT, MAGED2, CNP, B2M, OST4, SP140, MACROH2A1, PLK4, ZWILCH, AGTRAP, PPP1R16B, YWHAB, AARS1, KIF15, PRKAR2B, PLXND1, LYAR, CLU, ING2, CD28, COX4I1, ROMO1, KIF20B, CSK, FGD3, ARPC2, PTBP1, LRR1, CYB561A3, SLF1, CCP110, ADSL, HINT2, SHMT1, RPS7, GTF3C5, RPL15, SACK1D, DGKA, BLVRB, IFITM3, RECQL4, PRMT2, RACK1, TENT5C, TSPAN2, TOPBP1, SLAMF7, KLF2, HIGD2A, NCF4, SH3BGRL3, PIGX, FIBP, OAZ1, RUSC1, CCNL1, RAB18, POC1A, SUPT16H, RPL36, POLE, PRIM2, LIME1, PAG1, HCST, GIMAP1, WDR76, HLA-DMB, FH, PRKCB, CEBPB, LAG3, SPRY2, SCART1, TUBB4B, PLEC, RPA3, MAGOHB, RPL9, STAT1, ZWINT, SPOCK2, THEMIS, RPL5, UBE2A, REEP5, TOB1, CD5, CEP128, MCUB, PLAC8, ANXA6, NR3C1, LEPROTL1, CDKN1B, APOBEC3C, MYC, SON, COX7C, POLH, RNF166, NCAPG, SKA2, RBBP7, LCP2, NFATC2IP, MYADM, NKTR, CASP4, SF3B3, GALM, TMEM18, PTMS, MDFIC, CLN6, ASH2L, NDC80, SERBP1, SNX6, SKAP1, H2AC16, XCL1, CD63, AP1M1, RORC, RPL36A, CD82, KLRK1, PARP8, TTC3, NASP, MYO1F, H2BC12, ARAP2, CTSB, CD300A, CIP2A, RPL32, KLRC4, GNAS, GLIPR1, POP4, WRAP53, GIMAP7, MAP3K20, GMFG, FBXO5, RPS29, BUB1, KMT5A, HMGB1, RSRC1, AP2S1, SSR4, PKM, NSD3, FCER1G, DDX11, KIF2C, DPM1, KIR2DL4, CENPA, IFITM1, LFNG, RFC2, CBFB, MSH6, GGH, LYRM4, RORA, GSS, CDK2, LMO4, RPS13, EZH2, FURIN, NEU1, ATM, C21orf58, SAC3D1, OPTN, CAPZB, IL18RAP, S1PR4, UBC, PHGDH, EMC9, CCT4, CAPN12, EIF3H, CDK19, TOX, NR4A2, H2BC11, HLA-DRB5, SEPTIN7, TRA2B, NDUFA13, GSPT1, CTDSPL2, TPM4, TAP2, MRPL51, ARPC5, PLCL2, ARHGEF3, TBC1D31, CYSTM1, PIM1, ALDH16A1, GPRIN3, NPM1, ATP6V1G1, DUSP2, MAF, PDE4D, DERA, ABHD12, NDUFB1, RPS6KA3, ACTB, RPL41, PSMD14, RPS27, PERP, TRIOBP, SP110, HNRNPK, CDCA7L, PCMT1, MT-ND3, CNBP, UBALD2, POLR2D, NUB1, SORBS3, E2F2, TMBIM1, SEM1, AP3S1, H2AC13, DNAJB1, MAD2L2, LBR, FAF1, RAD54L, H4C4, SSNA1, CD247, TPI1, SNRPE, KIF20A, APOL6, ZBTB16, ATP5MC3, TPT1, BHLHE40, PSAT1, GBP1, ATF7IP2, GNG5, AHI1, CTLA4, TSEN54, KPNA2, YEATS4, HP1BP3, KATNAL1, DPH3, GLIPR2, HDGF, NSD2, SUB1, AKAP13, ICAM2, STIP1, CCNF, CAPZA1, NDUFA7, ORC1, UQCR11, ETS1, LSP1, LDLRAP1, ELP5, ARL14EP, TLE4, TUBA1A, PRC1, DSN1, ELL, CRBN, NME1, CSE1L, BMAL1, UTRN, DHRS4L2, TAGAP, MRPL27, IL10RA, SIGIRR, CCNB2, RAD21, FYRD1, STK17B, JUNB, EAPP, ABHD17A, CCL5, GLUD1, BTG1, NNT, MT-ATP6, RAC1, OASL, RCC1, DDX21, CELF2, KIF14, ALYREF, ATF7IP, LAT2, PGM2L1, ARHGAP33, ESYT2, REEP3, NCF1, FKBP5, HMGXB4, MT-ND1, SKP2, GDI2, GUK1, NSL1, GPANK1, TLE1, SCCPDH, SNRK, SLC4A10, PCBP1, SHMT2, CD3D, HMGN3, PPP1CA, COX7A2, GCHFR, MTERF4, CASP8, STK4, GTF3C6, NDUFS5, PSMD8, CENPH, APBB1IP, GATA3, SNRPA, MLH1, SUPT3H, SLC25A3, PGAM1, MGST3, SPAG5, H2AC4, RNASEK, MXI1, ENO1, CSRNP1, NAA50, TMC6, HDGFL3, GALNT10, EXO1, RHOF, ITM2C, CTSW, S100A6, IMPDH2, HNRNPU, PPP1R12A, AKIRIN2, SHFL, ATP6V0C, CTSZ, PPP1CC, ARID5B, RPL37, CMTM7, PLCH2, SPSB3, EIF2AK2, NSMCE3, NFYB, RPS27A, ADD1, CBX1, MAD1L1, FNBP1, MCUR1, NR2C2AP, RBMX, ATP5MK, ATAD2, TMEM238, RPL24, SNRPB2, SUMO3, UQCRB, XBP1, FABP5, ARHGAP19, HNRNPL, RPA2, EEIG2, STOM, CXCR6, DHFR, EXOC6, ATP23, VPS28, CDK5RAP2, DLGAP5, MSH2, TLE5, HLA-F, SFXN3, ROCK1, SMAP1, N4BP1, IRF3, MRPL22, TAX1BP1, MZT2A, HAUS1, MRPL17, MAL, CDC42SE1, NUP58, EIF2S1, MXD4, XAF1, TNFRSF1B, IDH2, KLF6, MRPL16, TMIGD2, RPL27A, PIM3, UBE2V1, ITGB2, MBD2, TPST2, CENPL, LASP1, TMEM43, PTPRC, MCMBP, H2AC12, POLR1D, RPS14, AKNA, FAU, ZFP91, CEMIP2, RBM14, PTRHD1, HNRNPA1, STK24, JUND, H3C3, ME1, ZNF367, RECQL, UXT, POLE2, CYC1, H1-3, H2BC3, CDKN2D, RSL1D1, DHX15, DUSP5, LTK, RGCC, GTSE1, UBE2T, LMNB2, RARA, PTTG1IP, HLTF, BLTP1, PTGDR, CYB5A, CORO7, CEP85, RAB37, LUZP1, CSTF2, ASF1B, SAP30, SRSF9, PTOV1, IKZF1, OAS1, ATP5MF, LCP1, DOT1L, MT1E, RPS20, AHCY, PSMC2, ACAT2, PDE4B, CD6, CNOT6L, EED, CCND3, POLR2E, SH3KBP1, SNX10, PFKL, TIMM10, NCALD, RABL6, CENPK, MAN2A1, RAN, ENTPD1, NHERF1, MYBL1, TNFRSF25, CHCHD1, CYFIP2, PNRC1, MAP2K2, MRPL12, CDCA8, BEX2, PLEK, HSPB1, SAMD9L, GPR174, YWHAE, ANXA1, SKAP2, SOCS3, CDK2AP1, KIF5C, EMB, CFAP298, RBCK1, ARHGEF6, SMS, COX5B, PREX1, AQP3, WIPF1, NUP93, USP1, ADA, RPS3, HSBP1L1, HSPA8, HLA-E, SRSF2, PFDN5, HLA-DRB1, TRIM28, HNRNPD, ERH, CTSH, RHOH, COPS8, ANLN, RTN4, FDXR, MYCBP2, TMEM14C, ALOX5AP, CORO1A, ICAM3, RPL10, NAP1L1, HRAS, HNRNPF, FANCI, RPS4Y1, ZBTB20, TIMM23, ANAPC16, LUC7L2, PAFAH1B3, TESPA1, ATP5F1C, PCGF5, XPO1, DDX18, ELOVL5, TCERG1, WDFY2, DUSP16, SUPT5H, HPGD, UHRF1, SGSM3, ATP2B1, FDPS, APOBEC3B, RAD51C, MAPRE1, SMC3, E2F3, RANBP1, NR1D2, PPIH, GBP5, PRF1, RRM1, FANCB, MAP3K5, MT2A, HMGA1, DUT, NCOR1, NAA38, FANCA, CNOT10, SMIM26, BTN3A2, LDHA, NSA2, RPLP0, TBCB, BST2, CTSD, ELAVL1, PSMB10, NRIP1, ARL4C, TEX30, EIF4A1, NUCKS1, VOPP1, COX7B, CCNB1, TAP1, SELENOT, TRAF5, H2AZ1, EMP3, FKBP11, SKA3, RRP7A, ARPC4, IL4I1, CDK1, SMARCE1, STK39, EIF3G, CDT1, LCK, FIRRM, METTL9, PAK1, SMPD4, PDE3B, TRAPPC5, EXOSC9, RPL3, TRIP13, TUBB, IFI27L2, RSF1, MAPKAPK2, LMF2, TPPP, BIRC3, RPL23, DNM2, BIN2, RNASEH2B, RAD51, RRM2, POMP, RIF1, PAICS, SF3A2, RNF19A, ARL6IP6, CALM2, USP14, COMMD5, EIF4A2, MCOLN2, CISD1, WDR1, APOBEC3H, EXOSC10, PPP2R3B, EVL, DYNLT1, TMSB4X, BATF, RIN3, FHL1, MIS18A, FEZ1, CENPE, BCL11B, DNAJC8, CD8A, CARD16, CHST2, DSTN, ACTR2, TRAM1, HLA-B, ABRACL, ZAP70, KRTCAP2, WDHD1, RPL34, RPL39, GLRX, COLQ, CA2, PEBP1, NDFIP1, CHST11, CDC7, VPS13C, KLRD1, SIRPG, IL18R1, MIS18BP1, HAVCR2, IFI6, CCR7, UBE2L6, USP3, ODF2, CFAP20, GPR171, DHRS7, HSP90AA1, ENC1, DNAJC15, EIF1, S100A10, TNFSF12, JUN, SELENOF, AKTIP, PLXDC1, RPS5, HMGB3, IQGAP1, IL16, SOCS1, MATK, NAP1L4, RAB5IF, KNTC1, METRNL, SYNE1, LAGE3, HSD17B11, MPHOSPH9, CDKN2A, GBP4, GPR65, NIPSNAP3A, ATP6V0E1, FAM107B, RFTN1, MEA1, ANP32B, TOMM7, RPL13A, ATP5PD, OGT, TRNAU1AP, ACTL6A, B4GALT3, TAGLN2, SEPTIN6, MRPL18, PIK3R1, SH2D2A, PARP2, NCAPG2, PGK1, NFKB1, TALDO1, PRR13, FUS, PDS5B, EPC1, GMNN, IL23R, SBDS, DOK2, ATAD3A, BRCA2, FOXP1, DYNC1H1, HNRNPC, VDAC1, ARID4B, SOD2, SGK1, CLASP1, WEE1, DBN1, SYTL2, STK38, P2RY8, CDC14A, MED25, AP1S1, CYTIP, PMM1, THRAP3, CD38, KIF3A, EVI2B, NBL1, SRP9, GLCCI1, RPL12, ORAI1, CAMK4, PTTG1, LZTFL1, TEX264, PPIL3, PSME1, RPL14, BNIP3L, BCL2L11, SHISA5, KPNB1, AIF1, NIBAN1, RTN3, DSCC1, RPS24, CSDE1, SNRNP40, RNF167, IFT25, SPATS2L, YIF1B, WHRN, CYCS, STK10, DEPDC1B, LRRC59, HMGN1, SVIL, SLC25A25, MX1, CALM3, HDAC1, ATP1B1, MICB, BTN3A1, HMOX2, ATG3, NET1, RPL7A, TSPO, SNTA1, CAMK2N1, NDUFB3, MACF1, CLK1, IKBIP, CASP8AP2, SAMD9, CALR, DNAJB6, TPM3, ESCO2, EIF3L, CTCF, SFXN1, DCTN3, RPA1, PDIA6, H2AC20, UQCR10, ANKLE2, MYCBP, TCP11L2, CD9, FLT4, ADAM10, ITGAX, CST7, LDHB, RGS9, SERPINB6, ATP8B4, DDB2, GALK1, CXXC5, MGME1, TOMM5, RAB1B, SKA1, P2RX5, TRAF3IP3, ARF6, SERF2, HNRNPAB, GPAA1, MZT1, COPS9, CLIC3, ARHGEF39, TRGC1, CDCA4, FXYD2, POLQ, PLD1, ID2, SMARCD2, ZBTB1, VAV3, POLR2H, PPDPF, PPP2R3C, ERGIC1, SEC61B, SEPTIN1, PMAIP1, NKG7, CPAP, GLRX3, RPS12, H2AC11, NUDT5, CREM, FEN1, CDCA3, IK, MT-ND6, H4C8, CDKN2C, CRY1, SLC2A4RG, BCL7C, TRAF2, FOS, FUT7, MDH1, PSMB8, IL6ST, ARID5A, SDF2L1, PNISR, IFNGR1, RHNO1, CDC6, ITGAL, SAE1, PMVK, NDUFB2, HSPD1, ARHGAP25, DYNLT2B, GUSB, CHAMP1, CAMK1, CYB5B, IRF2BP2, SHKBP1, BCL3, KLRB1, OTUB1, SPRY1, RPL23A, PARVB, SF1, MZT2B, MCM5, TXN, APOBEC3G, SH3BP5, H2AC21, CMC1, EDF1, MAP1LC3B, ANP32A, ANTXR2, H2BC18, CALCOCO1, CDK17, MAGOH, XRCC5, AGAP1, SCRN1, NUCLEOLIN, RPSA, DTHD1, PIDD1, APRT, GRK6, NDUFB11, KLRG1, ETV1, RPS8, PSRC1, LMNB1, BEX3, FYB1, DZIP3, RNASET2, KIF4A, DYNLT3, NUP62, CSNK2B, EEF1D, ADGRE5, TOP1, KHDRBS1, NELL2, RGL4, TRABD, ALDOA, CADM1, HLA-DQB1, RNF7, TCF7, ITGAM, CIRBP, UQCRC1, SNRPG, HLA-A, SERINC5, RPL18, SMC4, TUBG1, PRDX3, GSTM1, DONSON, CDV3, CENPO, H3C11, MICOS10, HSP90B1, NSG1, NOSIP, ADD3, SH3GLB2, RAP1B, RPL37A, FIS1, CKLF, ANAPC11, PCGF6, CD99, ASPM, H3C2, N4BP2L2, UBE2I, ACTN4, PSAP, VASP, NSMF, ATP5PF, CLEC2B, HERPUD1, CCDC47, VCP, PIN1, PHF19, CEP78, ARHGAP9, RPS23, BANF1, DECR1, SEC11C, DDX24, ITGAE, FCRL3, COMMD6, DAD1, MT-CO2, LY9, PCED1B, RPS27L, GINS2, SH2D1A, RNF213, TC2N, CFLAR, MCL1, TMBIM6, CRIP2, SLC2A3, ARHGAP11A, COA3, GNB2, SLC25A6, LAPTM5, CMTM6, RPS17, GOLT1B, PMF1, CCNG2, TMC8, SOD1, RBBP4, ATP5PO, BCL2, UBE2S, UNG, SAMD3, PRDM1, ABTB1, CEP57L1, CEP295, H4C3, GZMK, SNRPC, BLM, FYN, FMNL1, TGFBR2, FRMD4B, KLF9, VEGFB, HLA-DQA2, ITGB3BP, H3C10, SQOR, EXOSC8, CYSLTR1, CSPP1, KMT2A, CLEC2D, DUSP1, SPTAN1, POP7, STN1, PLP2, HEG1, KRAS, IL2RB, H3C7, MT-ND4L, PPP5C, TNRC6B, TSTD1, PDE4DIP, WAS, NUCB2, RABIF, ASH1L, CEP57, SLAMF6, UBE2L3, TRIB2, TRIQK, COX6B1, TPR, CCDC28B, ANKRD36C, IKZF3, NCOR2, RFC4, PDHA1, UQCC2, ABCB1, MT-CO3, CIAO2A, BCL2L12, NUP155, DAZAP2, LIG1, TUBA4A, WNK1, PLSCR3, CCDC107, SRSF4, NCOA7, MLLT6, VDAC3, BUB3, AKAP9, DUSP4, LATS2, SUN1, SORL1, PCBP2, GSTP1, PLCB1, PRR11, TIMP1, RPS6, OGA, RPL27, GAS7, HLA-DQA1, RARG, GNAI2, TUBGCP3, SRI, CASP1, RPL39L, ZFP36L2, CDC42SE2, COX8A, MAT2A, SELPLG, ABI3, PTPRJ, CDK4, NME2, ERN1, PLPP2, PA2G4, MPDU1, CEP192, NDUFB6, IKZF2, ATP5MC2, FCRL6, PSMC6, SPDL1, DCXR, IFI27L1, DGKZ, RPL26L1, MRPL10, GABARAPL2, PSMA7, RPS28, SARAF, TBC1D10C, KLRC3, RCAN3, VIM, PRPSAP1, ORC6, RPL38, CXCR3, H2BC9, SLC29A1, USP36, ILF3, CEP55, PYCARD, COTL1, H2AC8, F2R, CBX3, COPRS, UQCRH, INPP4B, POLR2K, ETFA, CAPG, KDM4C, EIF4B, SYTL1, AAK1, COPE, LITAF, SUMO1, BTG3, ATP1B3, FLT3LG, CYLD, H2AC17, PHTF2, EID1, DEPDC1, HLA-DPB1, KIF18A, THOC6, ARF1, NDUFB8, IER5, CHAF1B, PTPN7, CCDC14, ODF2L, RPL13, DEK, EBP, ARL6IP1, XRCC6, PTPRCAP, S1PR1, DPM2, MCM10, MND1, NELFCD, MXRA7, NOP53, SHLD2, XCL2, SUZ12, SLA2, BAZ1B, ENO2, ARHGEF1, COPS3, FOSL2, PGD, CENPW, G2E3, SLC25A5, CASP3, ATP5F1B, HIPK1, VRK1, SLC25A11, CCDC167, CKAP2L, CD81, TSPAN32, RPL4, TAPBP, GZMH, SSR3, SMC1A, DRAP1, CD58, EML4, CDC25B, UQCRQ, OAS2, ARHGAP35, MSN, LDLR, DENND4A, MAP3K1, TMED10, TXNDC17, SNRNP25, FTH1, RPS18, CHEK1, CHI3L2, CD96, PDCD5, PBRM1, KDM7A, REST, GZMB, STOML2, BRD2, JAML, RBM38, UBA52, PDLIM1, KDSR, DNMT1, RPN1, NPDC1, PRNP, SESN3, LUC7L3, ARHGEF12, SET, CAST, RPS19, CD55, GCC2, R3HDM4, FLNA, PDCD4, ENSA, ELP6, FBL, DDX17, NDC1, H2AX, AFG2A, GPR183, H1-5, CCNA2, NUP160, PPIA, GPSM2, RBPJ, IFITM2, C1QBP, DYNC2I2, GZMA, EIF2S3, IQGAP2, USP39, RPLP1, HACD4, MOSPD3, HDAC2, NDFIP2, RUNX2, ADAM19, IVNS1ABP, RBX1, KIF11, VSIR, SIPA1, FANCG, STIL, RNF149, KLF13, ATP5MJ, ZFP36L1, CCR2, PPM1M, NDUFC2, MRPS16, RHOA, NEDD8, SPC24, DTL, RPS15, HNRNPA2B1, PIM2, COMMD8, ACTG1, CCNE2, AUTS2, FTL, SLC75A1, PABPC1, ITGA1, RPL22, G3BP2, HIRIP3, PRR5, UCP2, SNRPD2, PHPT1, SNRPD1, PSMB2, RUVBL2, MAPRE2, HDDC2, MYL12A, TMEM65, PRPS2, RPL29, ZFP36, H1-2, BIRC5, LIMS1, RBBP8, PXMP2, LRRFIP1, LAT, ITM2A, CLSTN3, YPEL5, RAB8B, REEP4, TNIP1, TRIM22, SMARCA2, VAMP8, CD27, DIAPH3, MCM4, SLBP, TIFA, KLF3, CHD1, NCAPD2, PTPN4, DAZAP1, PSIP1, RPS2, CEP152, RPL30, MCM2, KLRC2, LY6E, COX17, BRK1, SNRPF, TMEM259, TRIR, SLC1A4, RESF1, PARPBP, RNASEH2C, BAZ1A, SEL1L3, SLAMF1, ZMYND19, CPNE2, FKBP8, RABGAP1L, REL, TMX4, AURKB, NDUFA6, SAMHD1, EFHD2, NFATC2, MBNL1, GOLGA4, CRIP1, RPS16, HNRNPM, SRP14, NUP50, TNKS2, CENPM, KLHL24, PRKX, CD44, DYNLL1, SPC25, CTNNAL1, CAPN2, UFM1, HTATSF1, XRCC1, CSTB, GSTO1, BARD1, CITED2, RFC5, LGALS1, LMNA, FAM111A, RPL35, FAM3C, ATP2A3, EIF2A, FAS, PCSK1N, MT1F, ITGA4, TMEM120A, BRIP1, PRDX4, IL7R, CCDC69, SLC35D2, MVP, EIF5A, CHTF18, LIN9, OSTC, RPS15A, MPHOSPH8, PSMA4, PHF5A, CAP1, HLA-DRA, SRSF8, BIRC2, CDCA5, TNFAIP3, IL23A, ATP5IF1, ARHGDIB, SELENOH, CLDND1, POLR2L, GLRX5, TRAPPC6A, WDR83, BIN1, HMGN2, YWHAQ, NUP210, PRKCH, EZR, PPP2R5D, COX5A, RIPOR2, BACC1, TMEM50A, GLUL, H4C6, PRKDC, NIN, DENND1C, CMC2, GTF3A, ACYP1, TIGIT, MRPL13, FLOT1, C1orf21, SSRP1, C12orf75, BLK, PTP4A2, RBFA, SELL, PARP9, CCDC34, FOXM1, ANXA2, AKAP5, NICOL1, PPIF, ZNF24, TTLL5, PDE7A, PSMC3IP, FIGNL1, TNFRSF9, CTSC, RRAS2, DDAH2, MYL12B, DDIT4, CCT5, MMP24OS, HEBP2, MXD3, CXCR4, NUDCD2, CARHSP1, CYBA, RCC2, PDCD1, S100A4, LSM4, ITM2B, PTGER4, E2F1, TYROBP, USP9Y, IRF9, YPEL3, GNB1, HCFC1, LGALS9, GNAI3, MAX, BACH2, CDCA2, NDUFV2, MYH9, TTK, ZBTB7A, CCT2, RGS10, NDUFA12, SNX9, DDX39A, TERF2IP, HNRNPLL, FBXO4, TRAPPC4, PDIA3, CD7, TMEM273, SCAMP2, LAIR1, ZNF683, ZNF92, UFD1, VBP1, SIT1, DCTPP1, SELENOK, NENF, KIR3DL2, TNFAIP8, CERK, C9orf40, ECT2, HBP1, BRD8, GYG1, TOP2A, ZYX, CORO1B, JAK1, TRIM59, CD3G, GADD45B, PPP1R15A, MRE11, KIF22, MT-ND5, NEIL3, CKS2, SH3BGRL, NCAPH2, NFKBIZ, RHOB, LYST, EIF3F, PHLDA1, PARP10, RPS4X, CD40LG, MAP3K8, MKI67, GOLGB1, MT-ND4, TSPAN15, TANK, OXCT1, TSC22D4, POLD1, FXYD7, PSMD1, CITED4, NUTF2, SLC20A1, ADAM8, LBH, SLC43A3, TMEM109, PIP4K2A, AGPAT4, EIF3E, CDC45, BRCA1, SLIRP, RSRP1, TOX2, PATL2, RFX2, TXNIP, RANGAP1, PSMB3, LIMD2, AKIP1, CDC20, SPATA33, ISCU, RMI2, STING1, FCMR, TTF2, RAB8A, RALY, ITGB1, TMA7, TMBIM4, ELK3, DBI, ACD, MRPL37, RAD9A, SGO1, YBX3, CUTA, WDR62, CANX, CENPU, TTC39C, UBXN4, STMN1, BTF3, MPST, TYMS, KMT2E, TGIF1, DPP4, TMEM106C, TMEM107, BLOC1S1, LSR, TXK, CDC42EP3, MCM3, ABHD14B, HPRT1, ERI1, RHEB, MTHFD1, FBRS, SARNP, LRRC45, MRPL39, VANGL1, RBM8A, PARP1, H2BC15, MGAT4A, NUSAP1, MRPL11, KIAA1671, SEPTIN9, PDXP, PTGER2, RNF125, NABP2, NSMCE1, FAM111B, NFKBIA, IFI35, APIP, RFC3, BEX4, ARL4A, IGFLR1, RPS26, CLIC1, RASSF5, MTFR2, GLA, DDX3Y, ANP32E, RNF187, GIMAP4, EEF1G, CDK2AP2, TP53, SAMD1, HAUS4, CD74, ATRX, BRI3BP, TSPYL2, SRSF10, IL2RG, BUD13, GINS4, MDH2, POLD4, EPSTI1, SAT1, TOR3A, VPS29, ARPC5L, NUDT21, LENG8, MCM7, IL32, IRF7, TNFRSF4, SMARCB1, IFNG, MAML2, COMMD4, H2AC15, RPL26, H3-3B, UCK2, HMMR, TECR, ZCCHC17, PDS5A, ABHD3, RAC2, NONO, ACOT7, HSD17B10, SURF4, RPL36AL, STRN, SNRPB, COMTD1, EOMES, GPI, LSM5, HJURP, NAMPT, PNMA1, ODC1, BUB1B, TTN, UBE2C, SESN1, TPRKB, SEPHS1, SASH3, RAVER1, ANAPC15, FANCD2, SLFN5, ATP5PB, RHOC, SF3B2, DNAJC9, P4HB, CD3E, RSL24D1, PHACTR2, CD8B, OXNAD1, C1orf162, YWHAZ, FKBP3, NDUFA11, FHIP2A, BTG2, HAUS8, CD53, TLN1, OIP5, JPT1, CCR5, ENOSF1, RPL6, FKBP1A, SMCHD1, TSC22D3, ARMH1, ARHGAP30, SHCBP1, CXCL13, CTNNBIP1, PBX4, MT-ATP8, CMTM3, DPP3, NACA, PCLAF, HADH, KIFC1, TMEM59, CFL1, GPX4, COPS2, PTGES3, TUBA1B, AURKA, VAMP2, PSMG2, CEBPD, ECI1, UBR7, BTBD6, PKMYT1, RPGR, GABARAP, ATAD5, CCL4L2, CASK, EIF4A3, NCKAP1L, SEPTIN11, STAT4, ZEB2, AOAH, RNPS1, CIT, PSMC3, PPP2R5C, CHST12, PARP14, ICOS, PFN1, PDLIM7, AAMDC, CNTRL, MASTL, PRPS1, YARS1, ACTN1, CTSS, CD8B2, IDS, SEC62, TGFB1, APBA2, AKT3, TIMELESS, SMAP2, ARRB2, RPL21, GPSM3, ILK, AHNAK, ZBTB38, TRAT1, RPS11, CD2, WDR54, RBMS1, H2AC14, BRD7, BAZ2A, RASA3, ATP6AP1, EEF2, E2F7, CCL4, MAZ, EPB41, MTHFD2, SCLT1, EMP1, SRRM2, SYTL3, ACAP1, ITGA6, SYNE2, ACAA2, CD84, YWHAH, TAF1D, UBL5, CENPX, TMX1, LRP10, HACL2, CPSF6, NLRP1, POLD3, AKR7A2, MMS22L, CASP2, TAF7, MED15, TWF2, PRIM1, MGAT1, MELK, KNL1, NCAPD3, P2RY10, TMEM71, RPL17, CTPS1, EPS15, DNPH1, PPP4C

Column: mmc4.xlsx-DE_Cluster_4_vs_rest-Unnamed_0
Genes (355): EEF1B2, TNFRSF9, KLRD1, ERN1, TSC22D3, RORA, RPL17, RPL8, SIT1, RPS21, LDHA, UQCRB, SLF1, RPL36A, EEF1A1, RPL13A, SH3KBP1, CTLA4, DNAJB1, CCL4, YWHAB, NFKBIA, MT-ND1, RPL37A, BLOC1S1, LTB, RAB27A, SUMO2, RPS27A, RPL41, LAG3, FABP5, NSG1, MT-ND4, XBP1, BTG3, H2AZ1, CD3E, B2M, CTSW, BHLHE40, PLAAT4, RPL36, SPTAN1, MYL6, TRAF3IP3, FYB1, TMX4, PIK3R1, CTSC, RPL4, NOP53, SRP14, FLOT1, CD70, H1-10, EEF1G, RPS14, S100A4, HCLS1, RPL10A, MT-ND5, HLA-DQA1, PITPNC1, GMFG, THEMIS, IFI6, BIN1, KLRB1, RPL27A, LGALS3, CCL5, CORO1B, AUTS2, NCOR2, PTMA, ACTN4, TMSB4X, COTL1, CD3G, AOAH, RPS29, CARD16, RPS3, LIME1, AKIRIN2, SEM1, PABPC1, NOSIP, KLRG1, RPL30, RPL39, ARPC2, TPT1, GZMA, LAT, SUPT3H, HCST, ATP5MF, APOBEC3G, ATP5F1E, RPS4Y1, SF1, ZNF683, APOBEC3C, RPS20, DPP4, MT1F, SLFN5, IFI27L2, ZFP36L1, KLRK1, MYBL1, LCK, GAPDH, TCF7, RPL18, LY6E, RHOC, PTPRCAP, ATP2B4, IFI16, RPS4X, TIMP1, SIRPG, SATB1, GZMB, ARPC4, ISG15, SMC4, RPS6, RPL13, NR3C1, RPS2, TIGIT, ZYX, CCNH, HLA-DRA, CAPZB, MAP4K1, SORL1, RACK1, RPLP0, FOS, RPL23A, ZFP36, NHERF1, TAP1, RPL3, NKG7, S100A10, HLA-DRB1, PRF1, PKM, KLF3, IL2RG, FAS, FKBP1A, CD81, RPL35A, EIF5A, TGFB1, TTN, CCL3, ZFP36L2, CD2, PARK7, CDK2AP2, ITM2C, PRDX1, RPS25, RPS18, PFN1, BAX, CORO1A, HLA-DPA1, RPS8, RPL6, RPL27, CFL1, MYC, CRIP1, HNRNPLL, SLC75A1, EVI2B, SAMSN1, RPS27L, CPNE2, HERPUD1, RPL7, RPLP1, FLT3LG, ITGB2, TSPO, RPS13, CCR5, HAVCR2, RPS5, CD27, CD99, SELL, RPL9, BATF, CD8A, FKBP11, RPS3A, CDKN2A, ATP5MG, LSP1, TXNIP, LEF1, RPSA, PTGER2, EMP3, SNRK, TNFAIP3, TYMP, CEBPD, CD82, C12orf75, RPL35, RPL14, TLE4, CALM3, ACTB, NINJ2, MT-CYB, SARAF, ARHGDIB, DYNLL1, GBP5, RPLP2, TMSB10, HLA-DRB5, RESF1, DUSP4, RPS23, MT-ND2, PARP8, MT-CO3, TGFBR2, IQGAP1, RPL18A, RPL5, RHOA, PTMS, ARPC1B, CD74, GZMK, ITM2B, SERF2, FTH1, ANXA5, ITGAE, DBI, F2R, IFNG, RPL10, RPL32, ABLIM1, ITM2A, CHN1, HSP90AB1, HLA-DPB1, JUNB, PSMB9, HLA-DMB, HLA-DQB1, PDCD4, UCP2, KLF2, APOBEC3H, RPS16, PDCD1, TMEM123, MATK, RPS12, MT-ND4L, RPL37, ITGB1, HOPX, PPP1R14B, RPL19, CALM2, IKZF3, RNASEK, MGAT4A, MYL12B, NCR3, TRIR, CCDC167, RPL38, RNF213, MYL12A, CD3D, RPL29, CCL4L2, WNK1, CLIC1, CXCL13, CLEC2B, SCAMP2, MT-ATP8, CD7, GPX4, TOX, GPR174, ACTG1, VAMP2, IL7R, ADGRG1, SUB1, DZIP3, RPL21, LGALS1, CAP1, ATP5IF1, LYAR, RPL31, EEF2, PIM1, PSMD8, S100A11, RPS9, ALOX5AP, DUSP1, LIMS1, RHOB, GIMAP4, GNAI2, CD63, BTG1, MX1, RPL22, PSMB8, ENTPD1, UBC, MT-ND3, MYO1G, CST7, HLA-DQA2, IL32, HIGD2A, HLA-DMA, HLA-A, RPL11, NDUFA13, LSR, LYST, GZMH, UPP1, RGS1, RPL34, SH3BGRL3, RPS28

Column: mmc4.xlsx-DE_Cluster_6_vs_rest-Unnamed_0
Genes (552): GZMA, RPL19, AGTRAP, PNP, ELK3, RPL36A, RUNX2, MT-CYB, NIBAN1, NOP53, COX6C, HMGB1, GPRIN3, GPI, RPS19, ATP5PF, TBCB, TUBA4A, ACAA2, PIK3R1, SRGN, TMEM120A, RPS27, MCUB, IL32, EVI2B, COX8A, SIT1, CD99, RPS12, POMP, TXN, HMOX2, LDHA, BATF, CFL1, OST4, GLUL, SEPTIN11, ACTR3, RPS28, GRK6, HOPX, ARPC5, SLC75A1, CALM1, BHLHE40, ITGB1, WDR1, JAML, BST2, ID2, KLRG1, LYAR, CTSC, TNFRSF25, LSR, KLF6, RPL38, SNX6, IFITM2, TPT1, SELPLG, RASAL3, RPL35A, RPS27L, SSBP4, CCNH, ANXA1, CD3D, LSP1, APBB1IP, RORA, ISG20, TC2N, PFN1, CAPNS1, RPL13, SRP9, RPS23, MYC, UPP1, GIMAP4, LGALS3, SATB1, SPTAN1, CST7, SLAMF7, ITGB2, RAPGEF6, RBM38, BEX2, RPL21, FAM107B, DBI, ANAPC16, TIMP1, RACK1, GBP5, PITPNC1, CD8B, PPP2R5C, CMTM6, ZFP36, VOPP1, ETV1, RPL27, CITED2, ZFP36L1, PHLDA1, SIPA1, IFITM3, ANXA5, CXCL13, PECAM1, TWF2, SLC25A6, IFNG, MYL12B, COTL1, ABRACL, PRDX1, EEF2, NDUFA11, ANKRD28, RPL28, BRK1, RPS29, TSPO, TNFRSF18, VDAC1, CAPG, CLIC1, NAP1L4, DYNLL1, KLF3, TMSB10, RPL34, MVP, RABAC1, ZYX, NFIL3, COX6A1, TYMP, H2AZ1, ADAM19, NCF4, SAMD3, RHOA, AUTS2, JUN, RBMS1, PDIA6, NKG7, RPL15, ARHGEF12, RPL35, AHR, RPS21, FYN, SF1, ATP5MK, RPS3A, DNAJB1, IL2RG, DEK, RPL6, ARHGDIB, VAMP8, MZT2A, LEF1, DHRS7, FNBP1, SRRM2, ARPC3, CAPZB, ARF5, MDFIC, GZMK, RPS7, CD82, CTLA4, PDIA3, MGAT4A, CD96, SELENOT, CCDC167, RPS24, RPS11, FYB1, SH3BGRL3, S100A4, PABPC1, CLSTN3, SLAMF1, B2M, TPM3, IQGAP1, ARF6, HPGD, UBALD2, CNN2, AOAH, ARL6IP5, DENND2D, SH2D1A, IFI27L2, RPL13A, ZNF683, RPL39, LMO4, RPS15A, RPL29, DSTN, NUCB2, RPLP0, ICOS, GDI2, SEL1L3, KLRB1, EEF1D, ITM2B, EEF1B2, IL7R, NEDD8, ACTR2, LAG3, NR3C1, SAMSN1, TMEM14C, LMNA, KDSR, INPP4B, IVNS1ABP, DDX6, RPL12, CD27, RPL18, RPS8, NBL1, NOSIP, RGS1, IFI44, MIF, SLF1, TMBIM4, RPL22, TGFB1, REEP5, TMEM167A, ACTG1, LAPTM5, MT-ND1, NICOL1, TEX264, NDUFA13, ATF7IP2, MAF, RPL8, PRKCB, SYTL2, LCP2, RPS27A, EVL, YWHAH, RPL30, PRNP, HCST, MYL12A, HNRNPLL, ACTB, NCOR2, RPL26, PPM1M, SPOCK2, RPL18A, EFHD2, CORO1B, UBXN11, TMEM50A, CDKN2D, RPL7, SAP30, RHOC, MYL6, RPS6, PGK1, SNX9, RPL4, RPSA, PBXIP1, ALDOA, MRPL10, TMBIM6, COMMD8, BACC1, RPL24, FKBP1A, RPL36, SYTL1, H4C3, IKZF3, ZNRF1, SPCS2, HMGB2, RPS16, GSTK1, RAC2, TMEM59, FCMR, SRI, S100A11, LCP1, ATM, PIK3IP1, SEPTIN1, CD7, POLR2L, BCL2L11, PREX1, UBA52, LAT, ACTN4, OXNAD1, TLN1, BLOC1S1, NFKBIA, ALOX5AP, RPS4Y1, RPS3, RNF187, ICAM2, CLEC2B, ARPC2, ELOB, FKBP11, RPS14, RUNX3, PTTG1, RPL10A, ITGAE, IKZF2, RPLP2, RPL41, SMCHD1, S1PR1, RPS18, LPXN, GAPDH, TSC22D3, EOMES, GZMM, LITAF, RPL37, TMX4, ARL3, CTSH, ICAM3, RPL3, TNFSF12, PTPN22, MICOS10, RBL2, RPL7A, CXCR6, SYNE2, TOX, NDFIP2, FXYD5, YBX3, PDCD1, CD3G, PDE4D, GMFG, CTSB, PSMB3, SMARCA2, IL6ST, ENO1, CCR6, CD63, RPS5, PFDN5, LPCAT4, CALR, EPB41, RPS26, SH3KBP1, PTPN7, CD52, TBC1D10C, CRIP1, FLOT1, PTMS, RPL37A, RHOB, PPP1CA, NACA, TOB1, RPL11, APMAP, CCL4, PKM, ANXA6, EEF1A1, ATP5PB, CKLF, CDC42SE2, LIMD2, STK17B, RPL14, ITM2A, PGAM1, ITGB7, RPL5, ARHGEF6, GATA3, SERF2, PPIB, RNASEK, RNF167, P2RY8, NOP10, CD53, TCF7, NDUFB2, GNB2, NHERF1, TCIRG1, PLP2, PTGER2, MYH9, ATP5F1E, REEP3, PLEC, TANK, STING1, S100A6, CDK2AP2, PSMA6, RPL23A, UBC, THEMIS, TOX2, BTG1, ARPC1B, DIAPH1, CELF2, CCR7, CD3E, LYST, SRP14, CCL5, CD226, RGS9, TESC, METTL9, UBE2D2, IGFLR1, RPS9, MIS18BP1, UCP2, RPS20, CLDND1, EMB, CD81, SNRPB2, ARRB2, RPS25, PHTF2, CXCR4, AHNAK, TMSB4X, PARK7, MT2A, GLIPR1, PTPRCAP, CD58, CCDC107, RPL32, ARL4C, CAP1, S100A10, ATP2B4, ABLIM1, RPS13, UBE2L3, APOBEC3H, DUSP2, LGALS1, CORO1A, C1orf21, TRIB2, RPL9, RPS15, LCK, CD40LG, RAP1B, CD69, RAB8B, DAD1, CMC1, ERN1, MOSPD3, CD6, OSTF1, FAU, RASA3, MSN, ANXA2, PTGER4, STOM, SKAP1, PLEKHO1, ARPC4, TPM4, ZFP36L2, ENTPD1, RPL10, PAG1, RBPJ, YWHAQ, VIM, RPL27A, TPI1, SEM1, ADD3, PLEK, CHN1, SIRPG, CTSD, PRDM1, FKBP5, CD55, KLF2, RPS2, PDE3B, DUSP4, CD2, SELL, TNFSF10, RIPOR2, RPL17, RPS4X, DDIT4, KLRD1, GIMAP5, UQCR11, RPL31, EEF1G, SLC1A5, STK24

Column: mmc4.xlsx-DE_Cluster_6_vs_Cluster_4-Unnamed_0
Genes (349): FURIN, RPS21, IFITM2, ACTB, FAU, BST2, CD2, MT-ATP8, GZMA, STK24, CD96, ESYT2, ENO1, ANAPC16, PTGER4, KDSR, EOMES, APOBEC3G, S100A11, CD53, HLA-DRB5, OSTC, S100A4, PHTF2, YWHAQ, RASA3, LIMD2, ZNRF1, SAMD3, ZNF683, DZIP3, TTN, CXCR6, PIK3R1, ITGA4, STING1, KLF6, H3-3A, TMED2, PRF1, TPI1, CD63, MIF, HLA-DQB1, ADSS2, RPS14, VDAC1, RPL26, RBMS1, DGKZ, RPL5, HLA-DQA1, MAP2K1, PPIB, RBPJ, PTPN7, CEBPD, CCR6, RPS29, LIME1, OAZ1, RPS5, RGS9, ITM2A, MGAT4A, CST7, DPP4, JUN, SLC2A3, RPS3, LMO4, ITM2B, LPXN, GLIPR1, RPS24, TPM4, LAPTM5, HLA-DPB1, CALM1, DIAPH1, SLAMF1, TESC, CAPG, ELK3, PREX1, PLP2, PLAAT4, SH3BGRL3, SELENOT, PTPN1, ITM2C, GOLGA8B, BHLHE40, IGFLR1, ID2, STK17B, LGALS3, NKG7, PARP8, ARL3, PASK, RPS6KA3, GPRIN3, LCP1, TMEM14C, CKLF, GLUL, IL2RG, CCL4L2, MGAT5, TGFBR2, RPL28, SELL, TNFRSF9, GAPDH, CMTM6, BATF, SH2D1A, HLA-DMB, LTB, PDE4D, SLC1A5, FABP5, PAG1, TIMP1, CD74, DEK, KLRB1, RBM38, HLA-DQA2, RPL7A, HMOX2, CCNH, EFHD2, SLAMF7, DDIT4, TNFRSF18, METTL9, RAP1B, KLRG1, TGFB1, ANKRD28, PRDX2, GIMAP4, FYN, SAP30, HPGD, BMAL1, GPR65, IFI44, TXNIP, TIGIT, LPCAT4, ITGAE, RPL30, PEBP1, DENND2D, GZMK, ABRACL, ACTG1, CRTAM, HLA-DRA, CMC1, TRIB2, UBXN11, CDC42EP3, PHLDA1, RPL35A, IVNS1ABP, JAML, HLA-DRB1, ADAM19, HLA-A, TAGLN2, GZMH, LST1, YWHAH, ALOX5AP, KDM5B, ATP5F1E, SPOCK2, CPNE2, EMB, MYL12A, CD27, MYL6, SNX6, RPS25, RPS23, DTHD1, FCMR, MT-CO3, YBX3, CTSC, RAPGEF6, TPT1, EEF1D, CD99, APMAP, PIK3IP1, BCL2L11, GATA3, CELF2, ARL6IP5, CCDC107, OSTF1, CD82, DSTN, ISG20, CNN2, RPS12, NFKBIA, CD40LG, NCR3, RBL2, IL7R, CTSD, PRKCB, NBL1, HLA-DMA, SUB1, MT-CYB, MICOS10, TMEM123, MT-CO1, VIM, DUSP2, PBXIP1, ACAA2, FLT3LG, CERK, SEPTIN11, RPL23A, GIMAP7, RPS7, LDHA, SIPA1L1, PGAM1, PTPN22, RPS27, TIFA, CCL4, S100A6, PGK1, NDFIP1, ZBTB38, HNRNPUL1, ATF7IP2, ANXA1, GIMAP1, HLA-DPA1, SNX9, CXCL13, FXYD5, PRDM1, SKAP1, TYMP, TNFRSF25, TCF7, PERP, AHNAK, CCL3, TSPO, HOPX, RPLP1, ERN1, RPL13, CCL5, NMRK1, MRPL10, NICOL1, RNH1, RPS15, TNFAIP3, AGTRAP, F2R, RPL24, RHOA, LYST, STN1, FKBP5, STOM, DHRS7, CARD16, ERO1A, FOS, RPL29, ACTN4, ATP6V1G1, LCP2, FAM107B, RUNX2, GZMB, NCF4, PCNX1, FKBP11, RPS28, C12orf57, SCAMP2, ARHGEF6, RORA, CTSB, WIPF1, ZFP36L1, TMEM167A, TXN, RPS15A, AHR, EVL, LYAR, PIM1, UBALD2, NFIL3, CTSH, LITAF, DYNLT3, RPLP0, AQP3, IL32, CLDND1, TOB1, CIRBP, ARHGEF12, SRGN, CD226, MT-CO2, RPS26, P2RY8, LSP1, ANXA2, CITED2, REEP3, PLEK, PECAM1, CD52, GRK6, SEPTIN9, SMARCA2, NR3C1, PKM, VAMP2, XBP1, IL6ST, OXNAD1, SYTL2, KLF2, PRNP, CD81, SYTL1
